Paper: PMC5830028
Gene lists read by software from the paper's tables and supplementary files (Rummagene). Names were converted to human gene symbols, whatever the organism studied; row order is not kept.

Column: mmc2.xlsx-Table_S1-Unnamed_1
Caption: with the slight decrease in cell proliferation observed upon drug treatment (Figure 1G). See **Tables S1**  Table S1. Genes Significantly Up- and Downregulated after Epigenetic Combined Treatment
Genes (736): A2M, ABCC3, ABCG4, ABHD4, ABI3BP, ABL2, ABLIM1, ACHE, ACSL3, ADAM33, ADAMTS6, ADAMTSL1, ADGRB2, ADGRF5, ADM, ADNP, ADRB1, ADRB2, AFAP1L2, AHDC1, AHR, AK4, AKAP10, ALCAM, ALDH1A1, ANK3, ANKRD1, ANKRD2, ANKRD33, ANKRD34A, ANKRD35, ANKRD50, ANLN, ANO5, ANTXR1, APLN, APOBEC3B, APOD, APOE, ARC, ARHGAP24, ARHGEF3, ARID5B, ARL4C, ARMC5, ARRDC4, ARSJ, ASAH1, ASB1, ASF1B, ASPM, ASPNAT, ATF4, ATP2B1, ATP2B3, ATXN7L2, AURKA, AURKB, AVPI1, B3GNT2, B4GALNT4, BAHD1, BCL11A, BCL11B, BCOR, BCORL1, BEX2, BIRC5, BMAL1, BMF, BMP2, BMX, BRPF3, BST2, BUB1, C1QTNF1, C2CD4C, C3orf52, CACNG6, CACNG7, CADM4, CAMK4, CAMKK1, CAMSAP3, CARD11, CARD6, CARMIL3, CBFB, CBX4, CCDC148, CCDC184, CCDC190, CCDC68, CCL20, CCNB1, CCND2, CCNE1, CCNO, CD276, CD34, CD44, CD9, CDC20, CDC42EP1, CDC42EP3, CDC6, CDCA2, CDCA5, CDCA8, CDK1, CDKL2, CDKN2D, CDKN3, CDT1, CELSR1, CENPE, CENPF, CEP128, CEP55, CERS1, CERS4, CFAP221, CFLAR, CHST1, CIMAP3, CITED2, CKAP2L, CKB, CKS1B, CLEC11A, CLPB, CLSPN, COIL, COL13A1, COL25A1, COL6A1, COL6A2, CORO1A, CORO2A, CORO2B, CPE, CPQ, CREB3L1, CREBBP, CREG1, CREG2, CSE1L, CSF2, CSF3, CSGALNACT1, CTCF, CTSB, CTSF, CXADR, CXCL1, CXCL12, CXCL3, CXCL8, CXCR4, CXXC5, CYB5R1, CYP1A1, CYP26B1, CYP4X1, CYSLTR2, CYTL1, DACT1, DAW1, DCTN4, DENND2C, DEPDC1, DEPDC1B, DHCR7, DIAPH3, DKK1, DKK3, DLGAP5, DLL4, DLX2, DNER, DPP4, DPYSL4, DRAXIN, DSP, DUSP1, DUSP10, DUSP2, DUSP4, DUSP5, DYRK3, E2F2, E2F8, ECT2, EDIL3, EDNRB, EEF1A2, EFNB3, EGR1, EGR2, EHD3, EIF2AK3, EIF5, ELAPOR2, ELFN1, ELK4, ELOVL4, EMP1, ENDOD1, ENPP4, ENTREP1, EPB41L1, EPC2, EPHB1, EPOP, ESPL1, EVI5L, FABP4, FABP5, FAM107A, FAM217B, FAM234B, FBL, FBLN1, FBLN2, FBXO41, FBXO5, FDFT1, FGF12, FGFR4, FHDC1, FLNC, FLT1, FLT4, FOS, FOXD1, FSTL5, FTCD, FZD1, FZD5, FZD7, G0S2, GABBR2, GAS1, GCA, GGT5, GMEB1, GMEB2, GNA14, GNG11, GNG2, GPIHBP1, GPNMB, GPRIN3, GRHL1, GRK5, GRM7, GRN, GTF2A1, GYG2, H2AZ1, H3-3B, H3C6, HAL, HCFC1, HERC5, HERPUD1, HES1, HES4, HES7, HEY2, HID1, HJURP, HMGA1, HMGA2, HMGB1, HMGB2, HMGCR, HMGCS1, HMGXB4, HMOX1, HSD17B2, HSPA1B, HTR1B, HTRA1, IBA57, ID1, ID2, IFFO1, IFI6, IGF2R, IGFBP3, IGFBP6, IGSF3, IGSF8, IL1A, IL33, INO80D, INSIG1, INSYN1, IQGAP3, IQSEC1, IQUB, IRF2BPL, IRS1, ISG15, ISL1, ISL2, ITGA4, ITGB8, ITM2C, JADE2, JAG1, JARID2, KALRN, KAT6B, KAZN, KBTBD8, KCNH4, KCNMB4, KDR, KEAP1, KHDRBS1, KHDRBS3, KIAA0930, KIF11, KIF14, KIF18B, KIF19, KIF20B, KIF23, KIF5C, KLF15, KLF4, KLHDC8B, KLHL25, KMT5B, KNL1, KRT80, KYNU, LAYN, LDAF1, LDHA, LDLR, LHX6, LIFR, LIMCH1, LIPG, LITAF, LMNB1, LONRF3, LRATD2, LRCH1, LRRC1, LRRC4B, LUM, LYNX1, MAD2L1, MAF, MAGEE1, MAGEH1, MALL, MAMLD1, MAN1C1, MANBA, MAP1A, MAP2K3, MAP9, MAPRE3, MAST3, MAT2A, MCF2L, MCM10, MCM4, MCM6, MEGF6, MEGF9, MELK, MEPCE, MFAP3L, MFGE8, MGLL, MGST1, MITF, MKI67, MMP1, MMP15, MMP28, MN1, MND1, MOXD1, MRAP2, MRAS, MRC2, MSL1, MSMO1, MSR1, MT1A, MT1E, MT2A, MVD, MX1, MX2, MXI1, MYBL2, MYC, MYCL, MYH10, MYORG, NALCN, NAP1L1, NAP1L2, NCAPD2, NCAPG2, NCAPH, NCOA5, NDC80, NDN, NDRG1, NEDD4L, NEDD9, NEGR1, NEIL3, NEK2, NEK7, NEU1, NEXN, NFIL3, NHSL3, NLGN1, NOG, NOTCH3, NPC1, NQO1, NR4A1, NR4A2, NR4A3, NRDE2, NRG1, NRG2, NRTN, NRXN3, NUDT10, NUPR1, NXN, NXPH3, OCLN, ODAD2, ODC1, OGDHL, OLFM2, OLFML2A, OLFML3, OTX1, P2RY1, PAIP2B, PALD1, PALM, PARPBP, PCDH10, PCDH19, PCDH9, PCDHB10, PCDHB12, PCDHB16, PCDHB2, PCDHB5, PCDHB7, PCSK6, PDE9A, PDGFD, PDLIM1, PDZD4, PELI2, PGAP4, PGBD2, PGF, PGPEP1, PHETA1, PHETA2, PHF19, PID1, PIEZO2, PIF1, PIR, PKP2, PLA2G15, PLAC8, PLEKHF1, PLEKHH3, PLK4, PLOD2, PNRC2, PODXL2, POGZ, POLDIP3, POLE2, POLR2A, PPFIA4, PPP1R9A, PRC1, PRDM10, PRDM15, PRDX3, PRKAA2, PROS1, PRSS12, PSAP, PSAT1, PTBP3, PTCH1, PTGFR, PTMA, PTPN2, PTPRM, PTPRR, PTTG1, PYGL, RAB11FIP1, RAB3IL1, RABGGTA, RACGAP1, RAD51AP1, RARA, RASA2, RASL10A, RCAN2, RCOR2, RELB, REM1, RFX1, RGL1, RGS17, RGS4, RGS7, RGS9, RIOK3, RLIM, RNASE1, RNF144A, RNF182, RPL22L1, RPP25, RRAGD, RRM2, RSAD2, RSPH4A, RSRC2, RTN4RL2, RUNX1, SACK1D, SAMHD1, SAPCD2, SC5D, SCAMP5, SCML1, SCN3B, SELP, SEMA3A, SEMA3D, SEMA3G, SEMA6B, SEPTIN3, SERINC2, SERPINE2, SERPING1, SERPINI1, SERTAD1, SESN3, SEZ6L2, SFMBT2, SGK1, SH2D5, SHC2, SHCBP1, SHH, SIK1, SIX1, SKA1, SKA3, SLAIN1, SLC17A5, SLC17A7, SLC22A17, SLC25A27, SLC2A3, SLC2A4, SLC30A3, SLC3A2, SLC40A1, SLC44A3, SLC46A3, SLC47A1, SLC6A15, SLC7A11, SLC7A2, SLC7A5, SLCO2A1, SLIT2, SMAD7, SMARCB1, SMC2, SMC4, SNAI1, SNCAIP, SNCB, SNX30, SOCS2, SOCS3, SORT1, SOX8, SPMIP8, SPOCK1, SPOCK3, SPTA1, SQLE, SRGN, SRRM3, SRSF4, SRSF6, SRSF7, SSTR1, ST3GAL5, ST8SIA4, STARD8, STC1, STK4, STMN3, SUCLG2, SULF2, SULT1B1, SULT4A1, SUV39H1, SV2A, SYN2, SYT14, SYTL2, TACSTD2, TBX18, TCF7L1, TEC, TENT5B, TENT5C, TESC, TFEB, TFPI2, TGFBI, TGM2, THAP1, THBD, THEMIS2, THSD7A, TIGD3, TIMELESS, TIMP3, TIPARP, TK1, TKT, TMCC2, TMEM108, TMEM121, TMEM121B, TMEM170B, TMEM273, TMOD2, TMPO, TNFAIP2, TNFRSF10D, TNFRSF11A, TNFRSF11B, TNFRSF12A, TNFRSF19, TNFSF15, TNFSF18, TOP2A, TOX, TPBG, TPX2, TRAF1, TRAM2, TRIM35, TRIM36, TRIM62, TROAP, TSHZ1, TSPAN11, TSPAN15, TSPAN2, TSPAN9, TTC29, TTK, TTLL7, TUB, TUBB4B, TUBGCP3, TXNRD1, TYMS, UAP1, UAP1L1, UBE2C, UHRF1, UNC5A, USF3, USP22, VAT1L, VCAM1, VDR, VEGFC, VLDLR, VSIG1, WFS1, WHRN, WIPF2, WNT9A, XBP1, ZBTB38, ZBTB46, ZCCHC24, ZFP1, ZFP36, ZFX, ZNF185, ZNF236, ZNF24, ZNF300, ZNF335, ZNF367, ZNF439, ZNF469, ZNF503, ZNF507, ZNF516, ZNF644, ZNF678, ZNF784, ZNF853, ZWINT
